Paper: PMC5533288
Gene lists read by software from the paper's tables and supplementary files (Rummagene). Names were converted to human gene symbols, whatever the organism studied; row order is not kept.

Column: v1.xml-Table_1-Gene_symbol
Genes (18): CCL5 CXCL13 CXCL11 CCL20 CXCL14 CXCL10 CXCL6 CCL19 CCL7 CCL8 CXCL16 CCL2 CXCL9 CXCL3 CXCL2 CXCL1 CCL3 CCL4

Column: v1.xml-Table_2-Gene_Symbol
Genes (11): PTGES MYD88 ARG2 S100A8 CASS4 S100A9 CSF3 CSF1 EFS CYBB DAXX
